Source: Rummagene, which extracts columns of genes from supplementary tables. Genes are given as human symbols even where the study used another organism, and not in the table's order.

Genes (39): PTGS2 NBN RB1 VCP MAPK8 PRKDC CDC25C PTEN VIM CHEK2 SRC JUNB FOXO3 PIK3CB APEX1 BCL10 PARP1 IKBKB ITGB4 CHUK TP53BP1 HSPA2 HSPB1 HSP90AA1 HSP90AB1 MGMT PTK2 FEN1 ABL1 TP53 FYN TOP2A CHEK1 H2AX RAD21 EGFR RELA HSF1 ERBB2
Column: mmc1.xls-Sheet1-Gene_s
Caption: Supplementary Table

Genes (20): RELA RAD21 FEN1 HSP90AA1 PRKDC PIK3CB MAPK8 CHEK2 EGFR TP53 BCL10 PARP1 PTK2 MT-CO2 IKBKB HSP90AB1 FOXO3 CHUK CHEK1 H2AX
Column: mmc1.xls-Sheet1-Gene_s_Alias
Caption: Supplementary Table

Paper: PMC5006813
